Paper: PMC12721125 (part 37 of 164)
Source: Rummagene, which extracts columns of genes from supplementary tables. Genes are given as human symbols even where the study used another organism, and not in the table's order.

Column: peerj-13-20467-s006.xlsx-c5_go_v2023_2_Hs_symbols-Unnamed_92
Genes (1584): DEFB103B, MAPRE1, H2AX, BCL2L11, MAGEA2, RAD51, APBA1, CLIP3, DGKE, STUB1, P4HTM, EPS8, SERPINA9, C1QTNF1, HLA-DMB, CIBAR1, OR8A1, ATP6AP2, BTN3A1, PSME3IP1, SRSF12, NDUFB4, TNFSF4, FUT4, SUV39H1, GLYAT, PIGT, APLP1, TNR, BAD, BGN, RLIG1, ERLIN1, KCNC2, EMX1, MAP2K2, DIABLO, KIF16B, AR, TSPEAR, LIG1, MRPS26, WAPL, TWIST1, HGSNAT, CCNG1, SLC34A3, AKR7A2, P2RY12, SLFN14, CD36, LGALS9, USP4, SCARB1, HOXB2, MAPK3, HLA-F, STYX, RSPO2, DRD3, BLK, KRTAP9-3, CD80, RNASE12, DACH1, DIO3, LCAT, NAF1, RAD51AP1, CDKAL1, SPRY1, HEYL, TMED3, CSPG5, ITGA6, GRHL2, BRSK1, MAPT, HELB, TAF10, MAP1A, DUS4L, NOX5, BMP6, SUFU, MICB, CAMLG, U2AF2, CORO1A, CACNG8, TAB1, SRP68, PLPP3, SAV1, CHMP4C, BPHL, C5AR2, TMEM38B, MYOD1, KCNB1, LPA, EMILIN1, CD101, KCNMA1, FAF1, PLEC, SET, PRKCZ, SEPTIN4, FKBP4, MOB3A, DDB2, PDHB, BAX, FMN1, KDM5B, KNSTRN, HINT2, CLDN20, CDK5RAP3, TUSC2, PPP3CA, EIF2AK2, NRAP, ARMC10, NUDT12, CCZ1B, SHH, USP36, CD40LG, F2RL1, TAT, DGKQ, COL11A2, EPB41L3, KCNE1, BHLHE22, WFDC11, BECN1, HSP90AA1, ERCC5, MYH9, NPR2, NVL, POU3F2, WASHC2C, CCNP, NLRP2B, NDP, RUNX1, QDPR, SYT12, ALOX15, CAPN3, PTPRO, THG1L, BCL2, XDH, SHLD1, PENK, SFRP1, FGF8, TBX20, METTL4, GSTA4, CHRM2, PRDX2, PRAP1, CHERP, PDIA6, HTR2B, PPIL2, DCAF13, KANSL1, HS3ST1, NKX6-1, BCKDHB, SLC5A10, CCL26, ASB4, HEXB, NDUFV2, MAPK1, SLC36A3, NDUFB10, SAT2, TESK2, KLF10, UBE4B, IQCF1, NR4A3, PSG6, ATG5, CD2, CAMK2G, IFITM1, WNT11, KIF25, TBX5, EDN1, PCSK5, ATP13A2, PPP1R10, CCNB1IP1, MYD88, BMPR1A, RAB7A, CPLX1, PIK3CD, FSCN2, SPRY2, METTL25B, MAGEL2, MALL, OPRL1, IKBKB, TGFB1, OBSL1, SPTBN2, PDGFD, JAK3, C8B, UQCC4, CPS1, ECPAS, WDPCP, PTPRU, DYNC1LI2, DAPK3, SLC4A1, CHORDC1, GCDH, CHMP4A, CEP57, LACTB2, HOXA2, CASP2, BEST4, PALM, ATP1B1, FPGT, CLVS1, HPCA, STK24, HAP1, CNOT9, GNAT1, VDAC1, PCK1, MTLN, TTC39B, DHX34, PPP1R11, IGFBP1, DCTN2, TAFAZZIN, H2AC11, FOXO1, FBXL5, SPHK2, BGLAP, CLSTN3, NELFB, VTI1B, RAET1E, CUL5, HACD4, CCL19, SNCA, INS, LATS1, ZDHHC18, ARL8A, ECE1, SMG5, BRCA1, CHRNA1, STMN2, TPR, KCNMB2, FOLR1, IRF3, HOXB4, FAM171A1, SMARCA5, SLC40A1, BICD1, TYROBP, SLC2A3, CTDP1, CDK2, EGFR, MRPS18A, KDR, EVA1C, CARNMT1, HSPA1B, PLAAT1, HLA-DRB1, HTR3E, SYNM, NET1, CYP11B1, ZNF804A, F2R, NCBP1, DLGAP3, HOXB9, DDI2, RPL32, INHBA, CEP120, GSN, GIMAP5, PPFIA2, NAP1L1, PRKD2, RND2, CDAN1, PLRG1, ZC3H4, CD55, CELA2A, RAB38, SLC34A2, SUV39H2, NR2F2, PLA2G4C, DPP4, CAMSAP3, NUCKS1, HEXA, PBK, KL, COL11A1, TRIM54, DYNLT2B, PFDN1, NOS2, COX4I1, NKX2-1, CBX5, HSPA5, RARG, STOM, CNGA2, PAWR, INPP4A, EIF2AK1, ATP5MC1, FFAR3, CHRDL1, BRSK2, PYCARD, HDAC5, FGF13, FANCG, AP5M1, SLC36A1, OPN5, ANKZF1, ARID4B, TEKT4, HGF, RBBP8, SLC25A10, CHI3L1, H4C12, PTPRA, CBLB, TAF9, BTG2, CTSZ, IRAK4, WNT9B, FOXO6, IL15RA, PAK6, TM9SF1, SPTSSB, CDK11A, TDRD1, USP17L8, PIEZO1, ADIPOR1, SEC24B, JAM3, SORBS3, RORA, TLR2, ASXL2, NKX2-5, PPP3R2, RBFOX1, ZC3HAV1, RPE65, LXN, SNX18, KIF9, GATA5, LIME1, RAB3C, PREPL, BST2, SLC35B4, KCNS1, GSTA1, PCSK1, PCDH19, TRNT1, GLUL, CORO2B, FOXF1, SLC26A3, NUMA1, EMD, ATP2A2, LIMK1, EIF4G2, CTDNEP1, TBC1D10A, USP25, RUNX3, PARP2, CDC42, CDK5R1, TP53, CARMIL1, OTP, OSBPL2, C3AR1, ATP6V0E2, EP300, POFUT3, IL2RA, PRM2, SLC22A6, PHEX, DDN, BRIP1, PCYOX1L, CYREN, NR3C1, CNOT6, LRAT, COL4A3, GRAMD4, KNTC1, IL7, CYP1A1, STX1A, PDCD6, ENO1, GRID2, TET1, PRKAA1, RARA, SDHC, EXO1, CNTF, WNT2, ITPR1, KMT2E, GATA6, FOXA3, KIR2DL4, CAST, MYH8, HMCES, PTCH1, CSF1, DDX25, UTP14A, ATP6V0D2, RABGEF1, MMP3, IQGAP1, AP5Z1, BMP7, ATF1, NOX4, ESR2, HMGB2, AURKAIP1, SLITRK6, HAS3, CLN8, PKDCC, SPC25, ATP6V1G1, CDH3, EFNB1, CENPX, CAV2, PDGFB, SLC7A11, PTPRJ, CCDC88A, TIPARP, CPNE1, FOXD1, YWHAG, MAP3K10, RHOH, TAF11L6, DOCK7, SORCS2, PAX6, KIF20A, DDX47, MYH3, CALM1, NPY4R2, NOD2, PRRX1, MTOR, ROPN1, RICTOR, KRT9, F11R, SPRY4, PLAU, FOS, WDR72, ANKIB1, EXOC8, TGFBR1, COLEC12, CNTN2, HAUS2, RUNX2, TAF4, ARMCX5-GPRASP2, MAGEA3, MLYCD, FZR1, APOBEC3D, URM1, HNRNPAB, SLC2A1, AP1G1, LAYN, COQ5, HDAC3, ARHGEF4, SRGAP2, COX6B2, KMT2A, CHRM1, IL4, SLC7A2, KNL1, NDNF, TRAM2, PGAM1, CASP8, CPSF2, HSPD1, ARFGEF1, ARF6, POU4F2, PIP4P1, FADD, POLG, ZC3H11A, IGF1, GABPB1, ARHGEF1, P2RX7, GAS2L2, BCL7A, CDIP1, VPS52, CAPN15, MGAM, SRSF1, ATPSCKMT, LHFPL4, GCG, CRHR1, HSD17B1, CAB39, GPR119, APOC3, PAQR3, TP53INP1, PIK3R4, FHIT, FGA, CHRD, NOTCH2, BTK, RCE1, CTBP1, CYRIB, DLD, MTPN, MT-CO1, CCDC66, RBX1, POLR2F, DOLPP1, GIPR, YJU2B, MAPK8, RAC2, EPHA4, SLITRK3, CATSPER2, TNFRSF1A, ATF6B, PRKACG, TRAF6, XPO4, SEMA7A, PPP2CA, ETFRF1, MGST1, SMPD1, CGAS, ZC3H12A, DHRS3, KCNE5, DLL4, PYDC2, DAG1, VHL, HOXB13, PECAM1, CDC42EP2, BMAL1, DHRS7C, MPP7, CALHM1, FYN, GRM2, GPC3, DHFR, ORC5, ETV2, CABP4, ERCC8, PLSCR1, AUTS2, NOS1AP, KIF20B, KANK2, GPAM, SCN4B, HCK, SERPINF2, RAPGEF1, POLR1E, RNPEPL1, USP50, RP1, EXOC5, INSIG2, APPL2, RBM15B, PIGZ, CSF2, PROX1, PDCD5, ATP2B4, PLA2G1B, NPHP3, MYO6, PTEN, MASTL, EFNA5, PTK2B, CDH2, XYLT1, HSPG2, TBC1D7, RFC3, GRIN3B, OR14I1, GHSR, ZBTB46, FMR1, FOXA1, NRG1, VWA1, NCR1, TEX15, SLC24A2, TFRC, CDK5R2, KAT2B, RB1, LACC1, LCE1B, ATP6V1A, PAX8, LILRA3, XRCC6, OSBPL8, ERBB3, CLRN2, NTSR1, PLD1, INPP5E, SYNPO2L, DLG2, SSU72, KCNA1, MTHFR, FES, CDKN1B, CACNA2D1, CLEC7A, APOE, MALT1, MEIS1, MTIF2, GLB1, VEGFA, DSTYK, NPM1, DNAH1, GNA13, IL12B, IGF2R, PDPK1, GIPC1, GPM6B, CCDC112, MGARP, ARHGAP11B, KCNJ3, DHX36, BSG, IL1A, ERCC4, CIITA, DUSP1, SHANK1, MAN2A1, NUP210, OR1J2, PAK1, HLA-DRB3, OMA1, P2RY4, PRXL2A, FAS, TRPC5, ERP29, RFX3, VPS4B, BRAF, SETD5, MINK1, LHCGR, BRINP1, CHST9, NOL3, REST, CCDC125, RAB11FIP3, PNKD, GZMB, DNM1L, NR1H2, AVP, TRAF3, SNRNP40, CNN2, STAT6, SLC17A8, THPO, PCSK9, CFAP210, APOD, IL3RA, EMILIN2, STEAP4, WASL, TEX14, FA2H, HOXA11, CLDN1, SYNPO2, SLC8A2, PLK1, FOXP1, CATSPERB, SETD2, TUBA4B, RFLNB, DDR2, SFRP2, CNR1, RAF1, CAV1, CASZ1, MCTS1, BCR, SETD1B, FAF2, YY1, VWF, KIF2A, ERMN, UCN, AURKB, ACTC1, GATA1, CAMK2B, WNT10B, PLD3, SOSTDC1, CLASP2, PEAR1, HAVCR1, SRGN, DCAF12, HMGB1, MYOCD, TAPT1, DEFA5, TIRAP, MYO1E, TRPC3, CHRNA7, CLNK, GEN1, ARHGDIB, RHOQ, SNAPIN, ALDOA, ZCCHC8, TUBGCP3, SEMA5B, ENPP7, DDIT3, MAP2, FERMT1, MAPKBP1, KAT5, CDC20, MOCS3, NUP62, NDUFA5, CHD8, SNX4, TTC8, ENPEP, CCDC34, NRXN2, APPL1, ERBB2, LRRTM1, CLN3, IGF2, FBXO2, HBA2, CDC42EP4, AOAH, PPARD, FPR1, GNAI2, EVPL, NLGN4X, DOCK8, GRN, AZIN2, PKM, MARK2, IFT88, IFT81, RELA, MLST8, PRKCB, HDAC2, RTL10, FUZ, CASC3, CPAP, CD3E, SLC25A29, SCN11A, IFNG, TNFRSF25, ICOSLG, CCNB1, COL27A1, TRIM21, HIP1R, CDHR3, DHX33, CDK5, CCND3, LEP, CA4, APP, PDE8B, PLA2G2F, PRKDC, PIERCE1, IL7R, IFT172, B4GALT4, IZUMO1, BDNF, FIG4, SPDYA, LCT, SLC18A2, HIRA, MAPK12, SIK1, ZNF207, SMTN, CREB3L1, SDF4, CNGA3, CDK4, TGFBR2, DEGS1, GSK3A, EXOSC6, VCP, KLC3, PTK2, ILK, LIG4, ARHGAP19, PAGE4, PIGS, UBE2B, DIS3L2, BMP4, SEPTIN8, RNF220, SUCLA2, WNT1, RAB29, SGK1, CAV3, MCM4, CHCHD3, TSLIG3B, KCNK4, DYNLL1, GPER1, IL34, SH3RF2, SORL1, TAF11L8, STAC, ATP8A1, PPP1CB, CAMK2A, GPR65, FLG2, GCN1, GDNF, POPDC1, INPP5K, MAGOHB, COPE, PML, BROX, KCNE2, PPP2CB, CRB2, ATP6V1B1, PHB1, WNK1, SULF2, HSD17B12, STPG4, ACSS3, SLC17A5, TOM1L2, PALB2, HS1BP3, SYT9, TYR, LTF, CAPZA2, VLDLR, ASNSD1, MAPKAPK5, SCRG1, DNAI7, SOD3, ITGAE, MAGED1, SKOR2, PTPA, MECP2, GATA2, CTNS, HOXC4, YIF1A, TMLHE, GFPT1, EGR2, CCNF, ARHGEF40, GHRHR, IL1B, SLC9A1, TERB2, KLHL40, NXF2B, STEAP2, XIAP, NSMAF, BRINP3, SPCS2, GALR2, FBLN1, PRICKLE1, PIDD1, CMTM2, NFE2L2, FGF10, SLC23A1, TCIRG1, OSBP, WNT5A, CYB5R4, CALR, DNAJA1, BHLHE41, C14orf39, SIRT3, ADIPOR2, CGB3, MACC1, NRIP1, PDE7A, CD6, KDM1A, RIMS4, HSBP1, STOX1, TICAM1, STAT5B, CXADR, SLC7A5, CASQ1, HSPA4, GNA15, ATP5F1A, ASCC2, GDPD2, APOBEC3H, PPM1F, GDPD3, CAPN8, TRPV1, DGKD, OPRK1, GGA3, ATCAY, BMPR2, HNRNPD, FCGR2B, CORO1B, CD83, MVK, ASAH2, GDF3, SEPSECS, EIF3K, PDE4D, RGCC, FMC1, NFKBIZ, CRHBP, HK2, SCAP, LMOD3, TRPC6, ALDH4A1, LHB, CDC14C, FUNDC2, LDHC, CTCF, PF4, NEU3, CD68, VEGFD, INSIG1, MMP14, GLI2, TAFA5, SLC13A2, BCAP31, MEIOC, ATP6V1B2, CYLD, SIGMAR1, STARD4, LIPA, BAAT, EDNRB, PYHIN1, KCTD12, BMP5, CYP26B1, LARGE1, RPS6KB1, IMPG1, DEFB124, RPS21, ZDHHC3, RNF31, TBC1D3G, DEPDC1, ATF2, DSTN, CDC14A, ARHGAP27, HDAC6, PNPLA5, GATD1, CRABP2, ZBTB1, GATA4, DEFB104A, LEPR, MED18, CDKN1A, H4C7, PTPRK, MTNR1B, TREX1, FGF20, TBK1, RPL30, TOMM34, NUF2, UBR2, FARP2, NEDD9, KCNJ8, IFT27, CSHL1, CLSPN, CBLC, PSAP, FASTKD5, FKBP1B, CLTC, ARID2, SUPT4H1, HESX1, OPN1SW, DKK1, VPS13C, BBS4, PARP1, DBT, CASP7, FZD5, IL21, LHX2, DPM3, SALL1, CDH26, RNASE8, BTG4, GDI2, IDH3G, DRD1, TYRO3, PPARA, IL1RAPL2, DAZ2, COL9A3, TENM2, MBTD1, MED1, ARHGAP39, RAB11A, ATP5MC2, ID2, PLB1, DDX3X, STAP1, GSTM2, ZBTB7B, CD1A, F2, BAIAP2L2, SECTM1, DDT, CCL25, SLC6A4, CDC42EP1, PIP4K2A, HAX1, HLTF, RORC, HAVCR2, PIK3R1, CDK20, ATP1A1, HYAL2, TTC12, DMPK, WTIP, PEF1, CHFR, BIRC6, PPIB, RBM4, BCOR, ARHGEF15, BRCC3, MAVS, SNAI2, ATP8A2, CFL2, SLC39A14, CTNNB1, GJA1, STK39, MTA2, BCO1, NOTCH1, IBTK, CFTR, MAPK14, UBQLN1, CFAP157, CHL1, NUP42, CNOT3, MTERF4, STX10, CAP2, ST3GAL3, USP35, SYK, ATP2C2, CRY2, PEX13, ARL5B, KIFAP3, FUS, IFI35, CACNB4, RNF144A, STX17, ASF1A, SHB, TMEM126B, LAPTM5, GUCY1A2, LPCAT4, SEC61G, DNM1, CLPS, GLI3, CXCL8, NOS1, KRT17, CFAP65, GRM5, ALG10B, COQ9, CASR, BCKDK, RNPS1, TMEM87A, IFT20, TBC1D4, GHR, IL27RA, BEX4, C19orf12, SMARCB1, IL23A, GSTO1, MRPL10, FLNC, PYDC1, FGF23, METTL18, ARL6IP1, PFDN4, GATA3, NFYC, DCP1A, FOSB, CRY1, CHMP2B, MRPS18B, DVL3, ATP5F1E, LRRC8D, DYNAP, MED13, ALDH1A1, HSPA1A, GALNT13, GNAT3, MYOC, FBN1, WDR5, APOA2, BAIAP2, CENPI, SLC12A8, BFSP1, C4A, CHMP5, PKD2L1, CCDC102A, CGRRF1, SULT1A3, FOXP3, MRC1, RFPL3, LGALS1, BCL7C, HAT1, NDRG3, CXCL12, OPRD1, HDAC1, MERTK, IFT38, TTYH2, DRC4, ATP13A4, IRX3, HNRNPR, TERF2, EZH2, CREB1, WTAP, SASH3, EIPR1, HFE, PYGB, NSUN4, FEZ1, CASP3, CFLAR, COL18A1, SLC1A3, CCR2, SLC12A2, FRMD8, FBXL3, PHB2, OGT, CDC16, RBCK1, TXNL4B, OAS2, ROMO1, SRC, FMO2, PARP3, ATAD1, CMBL, HLA-E, MSH6, ARHGEF5, PARP9, FH, CYTH1, DENND1B, ELOVL5, NOD1, PRL, CD8A, KCNA3, MVB12A, ALDH2, RXFP4, EXPH5, KLF4, DEPTOR, SPTBN4, MEGF10, RPL36A, KIAA0753, SMC2, NOS3, MYO3A, SRI, LHX5, GAS7, ATP5PD, TBX1, CARD14, SDR16C5, CYP2R1, XRN2, DOC2B, ATP2A1, MANEAL, MAP6D1, RNF6, INHBB, BACH1, LRRC15, PPM1D, TFAP2A, SIX1, NPPA, DCSTAMP, DNAJA3, UTP15, INO80, ITGB3, CNGB1, FBP1, KCND1, FKBP1C, MYO18B, CDX1, ZCWPW1, FSTL4, NDUFV3, KIF1A, CLINT1, GTF2B, TFF3, TNF, OCLN, DTX4, ZNF430, DUT, SH3RF1, EZR, APC2, BARD1, SERPINB13, TGFB2, DHRS9, TMEM237, ATP5MK, MBL2, FGFBP1, CCN3, GTF2E2, NDUFS4, RAB34, DAB2IP, RPL23, OR10V1, KDM5A, CLDN5, PLA2G3, SRPX2, HMGXB4, CABYR, GNB5, FZD7, KBTBD8, CCN2, PRKCI, ORMDL3, GNAZ, POLR3H, GPS2, NKX6-2, DMRT2, SLC3A2, CHP1, LLPH, ERO1B, DYNC2H1, RUVBL2, RC3H2, BMI1, PAK3, CD14, EGR1, IL6ST, NT5C2, SLC39A10, RELN, CXCR4, SYNGR3, IL17RB, SASH1, RASGRF1, NDUFAF2, CRIM1, CD38, SNX6, PHACTR1, B3GNT2, NPFF, DAB2, MICALL2, BRD7, LSM14A, HOXA7, SIRT1, PRELID1, TPRG1L, JMJD6, SEC23IP, DLG1, KCNC4, CDC42BPB, FCRL3, RYR1, OR11H6, BLNK, EPHB2, RRN3, CASP14, PTGS2, IFT25, INSR, GP1BA, DARS2, SLC25A14, NXT2, PDXP, DICER1, VAMP8, UCHL1, SI, TULP3, LILRA2, NOTUM, KCNV1, SAMM50, SLC13A1, CDKL5, HEATR5A, PSME3, PAX2, DBN1, H3-3A, INPPL1, CLK1, DHX35, SLC17A6, DOK3, DBF4B, TP73, SIN3A, NPHS1, CCND2, EFNA3, CUBN, TIAM1, CYSLTR1, AVPR1A, JAK2, SRCAP, SLC45A3, TNKS, CAMK2D, MYBBP1A, NPHP1, ARL6, MED7, MKLN1, CDC50B, PPP3CB, DOCK1, SPRED3, HBB, CENPS, S100A12, HIF1A, SLC7A13, ASIC5, NLGN4Y, TBX2, ASIC2, NEURL1, LRRC32, NODAL, TCTN1

Column: peerj-13-20467-s006.xlsx-c5_go_v2023_2_Hs_symbols-Unnamed_93
Genes (1575): DLL1, SLC23A2, ATP5MC3, TAF1L, TMEM119, TNFRSF1B, ZFP36, SLC16A7, ZDHHC8, BMPR1B, CLVS2, WNT5A, ISLR2, PPARG, BCL7B, NAP1L1, BAK1, UNC13A, HSD17B10, COX10, COL18A1, IL7R, MED21, LRRTM2, MAPK13, S100A6, CUL3, LRRC26, LHX6, COX4I2, C12orf57, SLC25A18, DKK3, RBFOX2, SEPTIN5, PDGFA, FBXO4, DUSP11, AR, SUCLG1, MIMS2, MAP2K5, GOLPH3, C11orf65, ECE2, SYS1, KDM1A, ITGB4, GJB6, SIRT2, IFRD1, EIF4G1, TRIM71, SPRY1, USP18, LAS1L, FOLR1, DIAPH1, MTMR2, ATP6V0E1, FERRY3, KCNC3, SERPINA1, ADIPOR2, NCF1, PLAAT3, TARBP1, IL13, BFSP1, LCK, STAP2, IL4R, PARPBP, KIF2C, CYP26C1, ARHGEF6, BLOC1S3, GRHL3, ITPK1, LRRC8A, PLCG2, SMAD3, NINJ1, CAPZA3, CCNA2, HMGB1, PKHD1, PMCH, MTOR, SLC12A9, NUP62, METTL25B, ITPKA, DHRS7B, SLC22A7, PPP1CA, L3MBTL3, AVPR1A, CHAC1, PRPF19, PRLR, INPP4B, EDN1, SCNN1A, RCAN1, ERLIN1, GUCY1B1, ATP7A, FXYD6, LAX1, APPL1, KPTN, EHD2, TFRC, PKP2, CENATAC, SAFB, FGF4, SERPINA12, CXCL9, PLK2, INS, FBXO25, CCL28, TBX3, ECT2, BICRA, DCC, HRH1, FUT1, CDC16, PRG2, PYDC2, TCN1, RAC3, XRN1, IFT43, CPNE3, FDX1, FPR2, DDX3X, CHMP5, CALHM1, DHFR, BAG2, ATP2B1, KCNA2, OAS3, PPP3R1, THBS1, HDAC7, PIK3C3, HEXB, AXIN1, ATOH8, KCND1, HSPA9, DCUN1D3, POLDIP2, OR10W1, CD1B, FBXO5, F7, NOS3, CEACAM1, ATP8B1, APOA4, BPNT1, PSG7, JUP, DYRK1A, CD86, IL31RA, RRS1, MATN1, WNT1, CDC42EP2, NEUROD1, SOX9, LDLR, WNT10A, ESRRA, CNOT6L, CYP27B1, OTOF, UFD1, RALBP1, GOSR2, ATF4, EIF3L, TOP2A, CCR7, AQP2, ADTRP, TAF9B, LDHD, VMP1, GTF2F1, SRP72, MLST8, B4GALT5, MAP3K5, PLA2G4A, CLCN3, APH1A, HTR1B, HOXB5, MRPL11, CHRDL1, GLYATL1, DPAGT1, GOLGA2, CD40, SETD2, SNX9, CAPN9, BNIP1, AP5S1, BHLHE23, BFAR, TLR1, C1QTNF12, FRA10AC1, HSPB1, DAB2, P2RY6, UPF3B, ATP5PB, GGT5, LY6E, ALDH3B1, ARL5C, CDC23, KAT8, INTU, NOTCH1, CBARP, STK39, CAPZB, NELFCD, HMCES, G6PD, MIF4GD, CTBP2, DCP1B, IL1R1, DHX36, STK25, CD209, THRA, CHEK1, CENPK, DISC1, CLPSL1, CLIP4, TDRD5, GPAM, SRP19, GPSM2, PYDC5, ERMP1, RPH3A, MBLAC2, VPS53, XPA, BNC1, CEP131, PRKDC, KIF3A, TGFBRAP1, ITGAL, CNR1, MRPS18C, SGIP1, DOCK4, GPC5, RAET1G, CCNY, ID2, CRHR2, RBM4B, HERC5, CD274, CNR2, PPP1CC, FGFR1, TMBIM1, EIF6, ATF7IP, DDAH1, CACNA2D2, SCN5A, FLNB, KDM4C, UXS1, LMOD1, IZUMO1R, PHPT1, SNX30, CNGA4, SARM1, ANKRD9, TTYH3, HYAL1, GRM6, CDC42EP1, IGSF23, SPTBN4, POLR1G, DRC9, KRTAP1-1, TBL2, SMARCAD1, SLC5A11, ACTN3, ATP6V1G1, PRDX3, SRSF3, SPI1, OR14J1, SEMA3C, STX3, CYRIB, STK11, FTO, IRX3, NPM1, PPID, YAP1, WDR19, MTLN, ZFYVE19, TMEM65, VEGFA, EXOSC3, IFITM2, FOSL1, GIT1, PABPN1, CCL3, JAK2, FZD6, ULBP1, DERA, TCHH, KCNMB3, OPHN1, PTGIS, SPCS3, OR10J1, FGF8, OXSR1, LINGO2, TUBA8, SMAD4, LIG3, UTP14C, DCAF13, SYNPO2L, GFI1B, GNG10, KRT2, TGFBR2, S100A8, RARA, OPN3, MMS19, NME8, H4C8, CALM2, ATP5F1B, CYP11B2, NDRG4, HJV, PPP3CB, SOX10, FLRT2, MCPH1, SYNE2, MSX2, TULP1, NFE2L2, CASQ2, GALNT14, FXR1, RUNX2, C1QA, BRSK1, MYLK3, MAPKAPK5, CBLC, PSMF1, PLA2G6, WNK4, SFN, JADE1, SNCA, SEC24A, ASCL2, PRMT2, EARS2, TAL1, TNFRSF4, DNAJC10, HSPE1, ACTG1, TNNI3, LTF, DGKG, ATP1A2, BMP5, LZTS2, CPLX2, PPARA, RPS6KA1, ITGB6, BFSP2, KIT, GMPS, DACH1, KEAP1, NUP214, SDHD, RCC2, KCNK5, GATA2, ARHGAP44, PPARD, APOH, PTPN11, FAM8A1, SPART, TMEM186, FABP1, KLB, ORMDL1, FH, APPL2, RPS6KA4, DBN1, POLR2H, MRPS27, TACSTD2, SMG6, BMPER, SOD1, ATAT1, HAUS1, GFM1, SLC41A1, PLEKHA1, PTK7, H3-3B, DHRS4, ZMAT2, SPX, ARHGDIG, PRSS1, RPL13A, TSPAN8, PDGFC, CLN6, PIK3C2A, ZNF212, RUNX3, NAIP, MRPS18B, WNT7A, KCNQ1, DDR1, RPTOR, CCDC38, ELANE, DNAJC27, FGF19, ILKAP, SUPT5H, CDH3, BMP2, F8A1, CCNG2, PLAUR, HOXB3, PIGU, BTK, FOXO1, HEATR5B, PTPN2, CAPRIN2, CRY2, ATP6V1B2, CDC34, FBXO8, OPRM1, PARK7, ZER1, MKKS, EXT1, ZFYVE27, FTCD, NPY, DRG1, ZC3H11B, TDO2, ROPN1B, SLC36A2, ZBTB7B, CGB7, DEFB106A, TADA2A, APOBEC3F, MYO3B, LILRB2, FGB, BCL2, SNAP25, HCK, DAOA, ASS1, IFT88, CCNT2, EXOSC7, CCDC88C, SNX4, MDK, MOB3B, CBX3, ARHGAP28, SPDL1, ETS1, PTN, DNM1L, DLG1, DOCK1, FER, RNASEH1, EIF2AK4, RPS19, HSP90AA1, EDN3, SLC46A2, COTL1, XYLT2, PAX6, NQO1, KCNA5, HBEGF, KRI1, LIPT2, HFE, CD2, CHP1, SIRT6, ASAP1, IL17A, FOXC2, CNTN4, HLA-G, LIMK1, BCR, RACK1, EP300, BEND3, DBH, C5AR1, MNDA, SSU72L1, KCNH2, SNAP23, FIS1, CENPX, FGF1, ASCC3, CXCL13, DUX4, RBX1, SLC8A2, PRKN, DMD, STAU2, AREG, KCNF1, VSIG4, ATP5MC2, NTSR1, H2AC12, SLC18A1, GNAZ, SMC4, RAB7B, CA12, MICA, NOX1, ST6GAL1, MSTN, PHF10, KCTD16, UPF3A, HOMER1, PRKACA, HPX, NPY5R, CADM1, PARD3, H4C13, NMT1, GEMIN2, RPE65, ZNF143, KCNJ4, TYROBP, BLM, USP7, CFAP69, ATF7, C4B, SPRY4, ARSL, FMR1, CHRNB2, OAS1, CHST2, DISP1, PLA1A, PDCL3, SCAP, UCHL3, OOSP2, CA5A, LRP5, PF4V1, SHLD2, TREX1, P2RX7, SPP1, ATP5PF, IMPG2, IL18, ATP6V1A, PF4, UQCC3, DERL1, SUMO1, PDGFB, TEKTIP1, ENSA, SPHK1, GSTP1, SPN, SPNS1, HK1, CALCR, WNT3, YKT6, RAB39A, ARHGEF11, GPR155, METTL2A, PGM1, BLK, NAV3, PIEZO2, NDP, CCAR2, IFNAR1, TUBGCP4, CBFA2T2, MAP1B, MAPKAPK2, MVB12B, BAD, TFE3, FLOT1, TPO, ARHGEF40, IL1B, KLF4, SYK, DRD2, KIF24, NPHP4, GAK, DFFA, GH1, GLYCTK, FABP6, FOXN1, BMP7, CLDN22, SENP3, SLAMF1, SLC13A2, SOX15, HSPA1A, UBQLN1, ZRANB3, CFAP263, SLC1A2, PIK3R1, ETFA, KRTAP9-4, TNFAIP6, EFR3A, DDX5, LYZ, BARX1, TNKS2, TOMM40, GABRA1, IPO5, CC2D1A, CD164, DHX58, EGLN3, CDC42EP5, EREG, EYA1, FMN2, IFT56, DAZ1, MT-CO1, SULT1A4, MDGA1, RXFP3, CRHR1, GRAMD4, ARHGAP20, RPL23A, STUB1, LEF1, UTP18, LYN, HNRNPC, RTN4, THUMPD1, DLL4, SLC26A4, LEPR, PFN1, FASTK, MAP3K11, ARPIN, GARRE1, SMAD2, MAGEL2, YTHDC1, SERPINH1, MYO19, MARCKS, ENO1, FBXO28, PARP6, CHMP1A, ALG11, CFAP161, COBL, INPP5F, ZC3H12A, EIPR1, GNAT1, REPS1, IGFBP7, P3H1, GSTM2, SLC4A2, TYW5, SCPEP1, GDF5, STX16, DKC1, TREM2, KANSL2, ERCC6, TUT1, SIX2, CLNK, TICAM1, CMTM3, BDH2, PLA2G3, HAPLN1, GSTK1, SUV39H2, NDST1, NRCAM, RYR2, FIMP1, INPP5D, PALS1, ZC3H13, BAX, FZD3, LIN28A, IFT38, NEDD4, FOXL2, TWF1, ELF4, CSGALNACT1, HEXA, SALL4, TERF2IP, WDR5B, CAPN2, FIRRM, AKT1, CCDC88A, PKNOX1, SLC8A3, EMILIN2, KCNE1, MT1E, KMT2B, OR1J4, HELLS, PARP1, F11, GABARAPL2, HYAL3, DLG3, MCM5, PKD2, DLX1, PHF24, PSEN1, RRP1B, PYCARD, BBS7, PLEC, SLC36A4, ARHGAP29, FUT5, RAD51AP1, SHANK3, NAPA, TEK, ELN, KDM3A, RPS12, TERT, VHL, CTSB, FOXA2, MSL3, PSME4, KBTBD6, WNK1, DYNLL1, SFRP2, STK36, CBLL1, ELL3, EIF2AK2, UBE2I, SF3B1, CASS4, PTPRE, DOK4, UQCRC1, SLC1A4, METTL5, CD68, IL5RA, NRDC, CNGB1, GSTA5, PPP1R11, ZDHHC4, DLC1, LPIN1, CDKN2D, BMP10, IRAK3, CLK2, PDILT, IGFBP5, TGFB1, AP3B1, DCTN3, NOS2, DND1, HSPA1B, TBC1D3H, NKX2-1, OSR1, GIGYF2, CASQ1, HBB, IL23A, CPB2, BID, MEIOSIN, NSG1, FEN1, CELSR2, MTX1, ING2, ZW10, NUAK1, PTPRZ1, APOD, OR8B12, PLCB1, SIX1, BECN1, BBC3, TLR3, SLC38A1, COL12A1, SRC, XPO5, TLX2, ORC6, CD59, CTLA4, MARCHF4, LATS2, SEC24B, CCR4, BRD7, NRXN3, PIGT, USP39, ATP8A2, TNRC6A, LGALS3, C4A, MTFMT, DCLRE1A, NID1, GCG, RTN2, MAP10, ERMAP, POSTN, CDKN1B, PPARGC1A, GZMH, CHD7, SLIT2, OSM, BMPR1A, JAG1, PLSCR1, STX6, RCHY1, KCNV2, CIDEB, DNAAF2, MTPN, RAB11A, WNT11, DNM2, CRADD, MTSS1, DCXR, FMO3, GPM6A, AURKC, CALHM2, SNRNP70, CHP2, COQ2, BGLAP, CYB5R3, ROCK1, IMPDH1, NXF3, CRIM1, CAMP, RNF167, CTTN, FAM168A, CCL1, CTNNA1, KNTC1, SALL1, RNPS1, GNAI1, TBX1, HTR4, INSIG2, BROX, GREM1, PTGES3, SAR1B, ERLIN2, ROR2, DEFB104B, JAML, UQCR10, RAB32, GRTP1, TNFRSF11A, NDUFA13, STMN3, CREBBP, LIMK2, AURKA, CRACR2A, FBLIM1, PFDN2, DZIP1, COPG1, RAB11FIP4, CHRND, PTK2B, HDAC10, BAIAP3, CDK5, IL23R, CNTF, STARD5, ATP5IF1, MLXIPL, APOE, GHRH, F2RL1, BTG1, NUP133, CAPRIN1, ATG3, MESP1, USP26, HOXA13, COIL, PTPRQ, PIK3CG, TNP1, GUCY1A1, THBS3, PLA2G7, KIF21B, TNF, CYP1A2, GHRHR, DPP4, CHMP4C, CLRN1, NVL, HGSNAT, DAZ3, GHRL, VDAC1, ENG, ATP4B, ASCL1, GOLGA4, DAXX, HLA-E, RBP4, CAV1, NRP1, SFRP1, OCIAD1, TEAD2, FZD8, ATR, CDC42BPG, CDKN1A, ARHGAP11A, SEMA6A, NR4A3, EXOC1, RPS23, DAB1, GRIK2, INPPL1, CAV2, EXO1, ST3GAL4, MTA3, HDAC2, GBA1, COL2A1, ZIC1, PIERCE2, AURKB, LCE1C, CDX2, SAV1, TAF11L7, MALRD1, KDM5B, RFC4, CATSPER3, OR11H7, STX18, WDFY1, RNASE13, PLP1, SYP, RUVBL2, CLN3, NUP85, CHD9, PTPRC, PITX2, CCND3, NOD2, NR1H3, CSF3, ATP13A3, FLT3, RBM8A, NOG, USE1, TRPV4, EDN2, DNAH10, CYP19A1, GAS2L3, CHRNA10, TMED7, SLC34A1, MBD4, PFDN6, MAP2K3, ZKSCAN3, PPP2R1A, BACH2, CAPN6, PDE4DIP, EXOC8, BSG, DOCK8, PLAA, CHRM3, PLBD1, SLC25A32, SPRED1, SLC34A3, RPL36AL, PDZK1, ARFGEF2, MTCL2, HS3ST2, GBP2, SATL1, AVPR1B, PYGL, PKIA, HGF, SLC25A11, STARD13, TRDN, ATP13A5, NGFR, DLST, NISCH, KCNS2, CPTP, NUDT17, TMEM41B, IRF4, ARL13B, TRAF6, DGAT1, ATP5F1A, VGLL4, TRIM27, CPS1, SPACA3, ALDH1A2, HSPA8, MYH4, KIF1B, RAMP3, NPHS2, SLC17A7, LATS1, NAT10, CDC45, TACR1, LTBP1, CYTH2, HAX1, NPC1, VSTM2A, CCNF, CLU, SLC12A3, PLXNB2, CACTIN, FST, PDHX, SLC7A3, HSPA1L, FOXO3, RAD51B, IL7, TNNI1, CCNB2, SH3RF3, MAP9, IFNG, RAC1, NDUFB11, WDR44, APOBEC4, SASH3, CARMIL2, PRMT5, LHCGR, S100A12, PLSCR2, CTCFL, EHMT2, HYAL2, ALOX15B, NDUFB5, DAB2IP, OMA1, OPTN, SIRT1, CAMK2D, DLGAP4, NCR3, MCRS1, FBP1, ANO1, GNAT2, CIRBP, DENND1A, PJA2, DPH3, MLH1, CYP39A1, LPAR3, C2CD4A, CHD1L, FRZB, NKX3-2, ATP6V1C1, GATA6, COL19A1, VPS13D, TANK, METTL16, TAF11L9, POLRMT, HSD17B8, NR2E3, DMRT3, HMOX1, PCNA, KDR, FADD, BIRC2, HK3, SGSH, CDH20, HLA-DRA, CCR3, KCNMB1, ISL1, OPRK1, CHRNA7, OSBP2, TIPARP, MOSPD2, CD81, HLA-F, FOS, DPCD, MTIF3, ALK, OBSCN, CSAD, CD5, HNRNPU, GFRA3, TAF5, CDKN2A, OSBPL3, RAB4A, HPSE, TIFAB, MSN, HSPA5, RPL22, UMOD, GAD1, ATP1B2, RGS19, MAGEA2B, TRAPPC12, LGR4, PDGFRA, CEP192, SELENOS, SORL1, HAUS3, MYO1C, MAPK9, CDK6, PREX1, ITGA2, CACNG2, HEATR3, EOMES, MEGF10, CSK, RIPOR2, FKBP8, VTA1, PLK1, YY1, PEX2, BIRC7, CASP8, CNTFR, KCNE2, FSTL4, GBP1, SERPINB1, TBX10, NAP1L2, MEOX2, RFX6, COL4A4, STAT1, ADGRF1, RAB11FIP3, PTPRF, PALM2AKAP2, CD160, PIM2, ATP6V1G2, GLI1, CFAP276, CDC42EP3, LRRK2, SH3RF2, DLG2, AVP, GRM7, ELOVL1, HOXA5, GSTO1, GMNC, BRSK2, BRINP1, CAV3, CDK11B, TET2, FSCN3, ATP6V0A1, IL16, TMEM150B, CHMP4B, PPIL3, FFAR1, OTOP1, MMP9, MAPK14, DGKQ, ATP4A, IL4, ARSB, DDX27, GJA1, SLC3A2, YIF1B, PRKRIP1, KLF5, HBD, CRK, DNAL1, APELA, NODAL, EGR2, RFPL4A, SP1, BRINP2, PPM1E, JAK3, JAGN1, ALDH5A1, LYG1, PRAM1, MYO7A, MET, ST3GAL1, CAMK2G, ARHGAP12, LCP1, PTEN, CCNG1, COX6C, TCTN1, S100A11, CTNNA3, CPT1C, SLC46A1, IFT27, YWHAZ, ASF1B, GPR12, YTHDF2, RGS4, NPPC, SLIT1, CDK5RAP2, FGF10, HMGA2, ERCC1, GJC2, NDUFS5, DMTN, CRB2, SNX6, NPPA, FURIN, GATA3, CASP3, ASPA, CBFB, FGFBP3, ERBB2, IRAK1, PDCD10, HPCA, DLG4, SHH, TRPM4, NKX3-1, TRIAP1, NPAS2, PRKCZ, SUCLA2, KIF17, GNRHR, YWHAE, SDR9C7, UBXN1, RPL34, AXIN2, CD8B, BMP6, BCO1, FGF2, MESD, SGPP1, IP6K2, WNT2B, MT-CO2, PAPPA, SVIP, IL10, SLC37A4, ZBED3, CDC20, CARTPT, HDAC6, KIF20B, CATSPERD, CCNT1, NDUFA6, SYTL2, CHIA, KCND2, RIPK2, LRRC8E, ZNHIT1, GTF2IRD1, ATAD1, FKBP15, ARHGEF17, GGPS1, FAM107A, WFDC12, TDG, DAPL1, MYADM, SEPTIN6, LRP1, MPDZ, PLD4, VAX2, DCST1, ESPL1, KLHL12, EPHA2, GCH1, NAPEPLD, PPFIA2, USP36, CGNL1, PDCL, SNCAIP, BAIAP2L1, CEBPA, RNF144B, MAL, CD4, ATP8B2, CDK16, OC90, ATF1, IL17RC, FGF9, PTCD3, PDK3, NLRP3, PPARGC1B, RAP2A, CLOCK, SPG7, PXK, ARL6IP5, DUSP1, CCN3, SCRN1, GPR21, ING3, IL40, CHMP6, ARFGEF3, NUP43, APP, UBASH3B, PCDH20, WDR4, ERBB4, C8G, AP2A1, NLE1, NDUFV3, HTRA2, BDNF, HOXD3, CLCN2, CNGA3, CNOT4, METTL14, CHI3L1, SUZ12, LIFR, PATZ1, JDP2, HCN1, PDX1, SMIM14, LILRA4, LDHC, F2R, CER1, HES1, F2, COLGALT1, LCMT1, SYT13, WT1, MARVELD3, CYP7B1, PHB1, AQP1, TCL1A, CST11, PENK, ARL8B, KCNA4, PTPRR, PEF1, PDE7B, ATM, SLC13A3, BDKRB1, PRKCD, MIB2, EPM2A, EGLN1, SCNN1B, SEC63
